Paper: PMC9899616
Gene lists read by software from the paper's tables and supplementary files (Rummagene). Names were converted to human gene symbols, whatever the organism studied; row order is not kept.

Column: CAS-114-463-s003.docx-3-Gene
Caption: Declaration of Helsinki. The clinicopathological features of 105 PDAC patients are summarized in Tables **S1–S3**  Table S1–S9  Click here for additional data file
Genes (13): B3GNT5, CDH1, CDH3, L3MBTL2, NID1, PLAU, RUVBL1, SETD1A, TMEM164, TRAPPC6A, TRMT2B, UROS, ZNF146

Column: CAS-114-463-s003.docx-4-Gene
Caption: Declaration of Helsinki. The clinicopathological features of 105 PDAC patients are summarized in Tables **S1–S3**  Table S1–S9  Click here for additional data file
Genes (14): B3GNT5, CDH1, CDH3, ELOA, L3MBTL2, NID1, PLAU, RUVBL1, TMEM164, TMEM250, TRAPPC6A, TRMT2B, UROS, ZNF146
